Paper: PMC6209673
Source: Rummagene, which extracts columns of genes from supplementary tables. Genes are given as human symbols even where the study used another organism, and not in the table's order.

Column: fbioe-06-00156.nxml--Gene
Genes (10): ANGPT1, ANGPT2, CDH5, GAPDH, KDR, PDGFB, PECAM1, TEK, VEGFA, VWF
